Gene lists read by software from the paper's tables and supplementary files (Rummagene). Names were converted to human gene symbols, whatever the organism studied; row order is not kept.

Genes (2418): A1BG, A1CF, A2M, AADAC, AAK1, ABAT, ABCA1, ABCA6, ABCC2, ABCC6, ABCG5, ABHD14A-ACY1, ABHD14B, ABHD17A, ABI2, ABI3, ABLIM3, ACAA1, ACAA2, ACACB, ACAD11, ACADM, ACADS, ACADSB, ACADVL, ACAP2, ACAT1, ACER3, ACIN1, ACMSD, ACOT1, ACOT12, ACOT9, ACOX1, ACOX2, ACP5, ACSL1, ACSM2A, ACSM5, ACTB, ACTG1, ACTN4, ACTR2, ACTR3, ADA2, ADAMTS1, ADAMTS4, ADAMTS9, ADAR, ADD1, ADD3, ADGRE5, ADGRF5, ADGRG1, ADGRL4, ADH1A, ADH1B, ADH4, ADH5, ADH6, ADI1, ADK, ADM, AFF1, AFF4, AFM, AFMID, AGL, AGMAT, AGMO, AGO2, AGO3, AGT, AGXT, AGXT2, AHCTF1, AHNAK, AHSG, AIF1, AIG1, AK3, AK4, AKAP12, AKAP13, AKAP9, AKNA, AKR1A1, AKR1B1, AKR1C1, AKR1C2, AKR1C4, AKR1D1, AKR7A3, ALAD, ALAS1, ALB, ALDH1A1, ALDH1B1, ALDH1L1, ALDH2, ALDH3A2, ALDH4A1, ALDH5A1, ALDH6A1, ALDH7A1, ALDH8A1, ALDH9A1, ALDOA, ALDOB, ALKAL2, ALOX5AP, AMBP, AMD1, AMDHD1, AMOTL2, ANG, ANGPTL3, ANKHD1-EIF4EBP3, ANKIB1, ANKRD10, ANKRD11, ANKRD12, ANKRD36C, ANKRD44, ANKS1A, ANXA1, ANXA10, ANXA11, ANXA2, ANXA4, ANXA5, AOAH, AOX1, AP1S2, AP2A2, AP3D1, APBB1IP, APC, APCS, APOA1, APOA2, APOA5, APOB, APOBEC3A, APOBEC3C, APOC1, APOC2, APOC3, APOC4, APOE, APOF, APOH, APOL1, APOLD1, APOM, APP, AQP1, AQP9, AR, ARAP2, AREG, ARF6, ARG1, ARGLU1, ARHGAP25, ARHGAP26, ARHGAP29, ARHGAP30, ARHGAP31, ARHGAP4, ARHGAP45, ARHGAP9, ARHGDIB, ARHGEF1, ARHGEF2, ARHGEF26, ARHGEF3, ARHGEF7, ARID1A, ARID1B, ARID4B, ARID5A, ARID5B, ARIH1, ARL10, ARL4A, ARL4C, ARL6IP1, ARL6IP5, ARLN, ARPC1B, ARPC2, ARPC3, ARPC5L, ARRB2, ARRDC2, AS3MT, ASAH1, ASAP1, ASGR1, ASGR2, ASH1L, ASL, ASPDH, ASPG, ASS1, ASXL1, ATF4, ATF5, ATF7IP, ATG12, ATG16L2, ATM, ATN1, ATOX1, ATP1A1, ATP1B3, ATP2B1, ATP2B4, ATP5F1C, ATP5IF1, ATP5MC3, ATP5ME, ATP5MF, ATP5MK, ATP5PD, ATP5PF, ATP5PO, ATP6AP1, ATP6AP2, ATP6V1B2, ATP8A1, ATRX, ATXN3, ATXN7, AZGP1, B2M, B4GALT5, BAAT, BACE2, BASP1, BAZ1A, BAZ1B, BAZ2A, BAZ2B, BBX, BCHE, BCKDHB, BCL11B, BCL2, BCL2L11, BCLAF1, BDH1, BDP1, BEX4, BHLHE40, BHMT, BHMT2, BICC1, BIN2, BIRC3, BIRC6, BKGD, BLTP1, BLVRB, BMP2, BMPR2, BNIP3, BNIP3L, BOD1L1, BPTF, BRD10, BRD2, BRD4, BRI3, BTF3, BTG1, BTG2, BTN3A1, BTNL9, BUB3, C11orf96, C1QA, C1QB, C1QC, C1QTNF1, C1R, C1RL, C1S, C1orf115, C1orf162, C2, C2orf68, C3, C4BPA, C4BPB, C5, C5AR1, C5AR2, C6, C6orf62, C7, C8A, C8B, C8G, C9, CALD1, CALM1, CALU, CAMK1D, CAMK2N1, CAP1, CAPN2, CAPNS1, CAPZA1, CAPZB, CARD8, CASP4, CAT, CAV1, CAVIN1, CAVIN2, CBFA2T2, CBLB, CBR1, CBX5, CBX6, CCAR1, CCDC142, CCDC69, CCDC88A, CCL16, CCL21, CCL3L3, CCL4, CCL4L2, CCL5, CCN1, CCN2, CCND1, CCND2, CCND3, CCNH, CCNI, CCNL1, CCNL2, CCR1, CCR5, CCT2, CCT6A, CD14, CD160, CD163, CD2, CD24, CD247, CD302, CD36, CD37, CD3D, CD3E, CD3G, CD4, CD44, CD46, CD47, CD48, CD52, CD53, CD55, CD59, CD6, CD63, CD69, CD7, CD81, CD83, CD84, CD8A, CD8B, CD9, CD93, CD96, CDA, CDC37, CDC42, CDC42EP3, CDC42SE2, CDH5, CDHR5, CDKN1B, CDKN1C, CDO1, CDV3, CEBPB, CELF1, CELF2, CEMIP2, CENATAC, CEP170, CEP350, CEP68, CERK, CES1, CES2, CFB, CFH, CFHR1, CFHR3, CFHR4, CFHR5, CFI, CFL1, CFL2, CFLAR, CGGBP1, CHCHD10, CHD1, CHD2, CHD3, CHD4, CHD7, CHD8, CHD9, CHDH, CHI3L1, CHMP3, CHP1, CHRD, CHST11, CHST12, CHST4, CHSY1, CIAO2A, CIRBP, CISD1, CISD3, CITED4, CKLF, CLDN10, CLDND1, CLEC14A, CLEC1B, CLEC2B, CLEC2D, CLEC3B, CLEC4G, CLEC4M, CLEC7A, CLIC1, CLIP1, CLK1, CLMN, CLN8, CLSTN1, CLTC, CLU, CLYBL, CMBL, CMC1, CMIP, CMPK1, CMTM3, CNIH1, CNKSR3, CNOT2, CNOT6L, CNTRL, COBLL1, COL18A1, COL4A1, COL4A2, COL6A2, COLEC12, COMT, COPA, COPRS, CORO1A, COTL1, COX17, COX5B, COX6A1, COX6B1, COX6C, COX7B, COXFA4, CP, CPB2, CPD, CPEB4, CPM, CPN2, CPNE1, CPS1, CPT2, CPVL, CREB3L2, CREB5, CREBBP, CREBRF, CREG1, CREM, CRHBP, CRIM1, CRLS1, CRP, CRTAP, CRYL1, CRYZ, CRYZL1, CSDE1, CSF1R, CSNK1D, CSNK1E, CSNK1G2, CSRNP1, CST7, CTBP1, CTBP2, CTDSP2, CTH, CTR9, CTSC, CTSD, CTSL, CTSS, CTSW, CUL4B, CUX1, CWC25, CWF19L2, CXCL1, CXCL16, CXCL6, CXCL8, CXCR4, CXCR6, CXorf38, CYB561A3, CYB5A, CYBA, CYBB, CYFIP2, CYLD, CYP1A2, CYP20A1, CYP27A1, CYP2A13, CYP2B6, CYP2C18, CYP2C19, CYP2C8, CYP2C9, CYP2D6, CYP2E1, CYP2J2, CYP3A4, CYP3A5, CYP3A7-CYP3A51P, CYP4A11, CYP4F12, CYP4F2, CYP4F3, CYP8B1, CYRIB, CYTH1, CYTIP, DAAM1, DAB2, DAO, DAZAP2, DBI, DCAF5, DCAF7, DCP1A, DCPS, DCXR, DDAH1, DDC, DDIT4, DDX10, DDX17, DDX18, DDX21, DDX24, DDX3X, DDX3Y, DDX46, DDX5, DDX6, DECR1, DECR2, DEF6, DEGS1, DEK, DENND2D, DENND4B, DENND4C, DEPP1, DFFA, DGAT2, DGKA, DGKD, DGKE, DGKH, DHCR24, DHFR, DHODH, DHRS1, DHRS4L2, DHTKD1, DHX15, DHX36, DHX9, DICER1, DIO1, DIP2A, DISP2, DLC1, DNAJB1, DNAJB14, DNAJB6, DNAJC1, DNASE1L3, DNMT1, DNPH1, DNTTIP2, DOCK10, DOCK8, DOCK9, DPP8, DPYS, DPYSL2, DSG2, DST, DSTYK, DUSP1, DUSP2, DUSP5, DUSP6, DYNC1H1, DYNC1I2, DYRK1A, EBP, ECH1, ECHDC2, ECHDC3, ECHS1, ECI1, ECI2, EDF1, EDN1, EDNRB, EEF1A1, EEF1B2, EEF1D, EEF2, EFHD1, EFHD2, EFNA1, EFNB2, EGFL7, EGR1, EHD1, EHD3, EHHADH, EI24, EIF1, EIF2AK2, EIF2S3, EIF3A, EIF3D, EIF3F, EIF3H, EIF3K, EIF4A2, EIF4B, EIF4EBP2, EIF4G2, EIF4G3, EIF4H, EIF5A, EIF5AL1, ELF1, ELK3, ELK4, ELL2, ELOVL5, EMB, EMC10, EMCN, EML4, EMP1, ENG, ENPP1, ENTPD5, EOMES, EP300, EPAS1, EPB41L2, EPB41L4B, EPC1, EPCAM, EPCIP, EPHX1, EPHX2, EPS15, ERAP2, ERG, ERG28, ERN1, ERRFI1, ESAM, ESD, ESPN, ESYT2, ETFA, ETFB, ETFDH, ETNK2, ETS1, ETV6, EVA1A, EVI2A, EVI2B, EVL, EWSR1, EZR, F10, F12, F2, F2R, F5, F7, F8, F9, FABP1, FAH, FAHD2A, FAM107A, FAM111A, FAM120A, FAM133B, FAM162A, FAM171A1, FAM217B, FAM222B, FAR1, FASN, FAU, FAXC, FAXDC2, FBL, FBLIM1, FBP1, FBXL20, FCER1G, FCGR2A, FCGR2B, FCGR3A, FCGRT, FCHSD2, FCMR, FCN1, FCN2, FCN3, FDX1, FERMT2, FETUB, FGA, FGB, FGFR1, FGFR2, FGG, FGL1, FGL2, FGR, FH, FILIP1, FILIP1L, FIS1, FKBP1A, FKBP2, FKBP5, FLI1, FLNA, FLNB, FLT1, FLT4, FMN1, FMNL1, FMO3, FMO5, FN1, FNBP1, FNBP4, FNDC3B, FNDC4, FOS, FOSB, FOSL2, FOXN3, FOXP1, FRMD4A, FRYL, FSCN1, FST, FTCD, FTH1, FTL, FUOM, FUS, FXYD1, FXYD5, FXYD6, FYB1, FYB2, FYN, FZD4, G0S2, G3BP1, G3BP2, G6PC1, GABARAPL1, GABPB2, GADD45A, GADD45B, GADD45G, GALK1, GALNT1, GALNT10, GALNT4, GAMT, GAPDH, GARRE1, GATA3, GATAD1, GATD1, GATM, GBA3, GBP2, GBP4, GBP5, GBP7, GC, GCC2, GCGR, GCKR, GCSH, GDI1, GFOD1, GGH, GGNBP2, GGPS1, GHITM, GHR, GIMAP1, GIMAP2, GIMAP4, GIMAP6, GIMAP7, GIMAP8, GIT2, GJB1, GLCCI1, GLG1, GLIPR1, GLRX, GLRX5, GLS, GLTP, GLUD1, GLYAT, GLYATL1, GLYCTK, GMEB1, GMFG, GNA13, GNAI2, GNAI3, GNAQ, GNAS, GNB1, GNB4, GNG11, GNG2, GNLY, GNMT, GNPNAT1, GNPTAB, GNS, GOLGA4, GOLGA8A, GOLGB1, GOLIM4, GOSR1, GOT1, GOT2, GPATCH2L, GPATCH8, GPBP1, GPCPD1, GPD1, GPR171, GPR183, GPR65, GPRIN3, GPT, GPT2, GPX2, GPX3, GPX4, GRB10, GRB14, GRB2, GRHPR, GRINA, GRK2, GRK3, GRN, GSE1, GSN, GSPT1, GSTA1, GSTA2, GSTO1, GSTP1, GSTZ1, GTF2I, GTPBP4, GUCD1, GYG1, GYPC, GYS2, GZMA, GZMB, GZMH, GZMK, H1-0, H2AC6, H2AZ1, H2AZ2, H3-3A, H3-3B, HAAO, HABP2, HADH, HADHA, HADHB, HAGH, HAL, HAMP, HAO1, HAO2, HAUS2, HBA1, HBA2, HBB, HCLS1, HCST, HDAC7, HDGF, HDLBP, HEBP2, HECA, HEG1, HELB, HELZ, HERC1, HERPUD1, HERPUD2, HES1, HGD, HGFAC, HIBADH, HIBCH, HIC1, HIF1A, HIGD1A, HINT1, HINT2, HIPK1, HIPK2, HIPK3, HJV, HK1, HLA-A, HLA-B, HLA-C, HLA-DMA, HLA-DMB, HLA-DPA1, HLA-DPB1, HLA-DQA1, HLA-DQB1, HLA-DRA, HLA-DRB1, HLA-DRB5, HLA-E, HLA-F, HLF, HMBOX1, HMGB1, HMGB2, HMGCL, HMGCS2, HMGN1, HMGN5, HMOX1, HNF4A, HNMT, HNRNPA0, HNRNPA1, HNRNPA1L2, HNRNPA2B1, HNRNPA3, HNRNPC, HNRNPD, HNRNPDL, HNRNPH1, HNRNPH3, HNRNPK, HNRNPM, HNRNPR, HNRNPU, HNRNPUL1, HOOK3, HP, HP1BP3, HPCAL1, HPD, HPGD, HPN, HPR, HPX, HRG, HSD11B1, HSD17B10, HSD17B13, HSD17B4, HSD17B6, HSD3B7, HSDL2, HSH2D, HSP90AA1, HSP90AB1, HSPA1A, HSPA1B, HSPA5, HSPA6, HSPA8, HSPD1, HSPE1, HSPH1, HUWE1, HYAL2, IBA57, ICA1L, ID3, IDH1, IDO2, IDS, IER2, IER3, IER5, IFI16, IFI27, IFI44L, IFITM1, IFITM10, IFITM2, IFITM3, IFNG, IFNGR1, IGF1, IGF2, IGFBP1, IGFBP2, IGFBP4, IGFBP7, IGSF23, IKBKB, IKZF1, IKZF2, IKZF3, IL10RA, IL16, IL17RA, IL1B, IL1R1, IL1RAP, IL1RN, IL27RA, IL2RB, IL2RG, IL32, IL33, IL33R, IL4R, IL6R, IL6ST, IL7R, ILF3, INPP4A, INPP5D, INSIG1, INSR, INTS6, IPCEF1, IQGAP1, IRAK3, IRF1, IRF2BP2, ISG20, ISG20L2, ISOC1, ISOC2, IST1, ITGA5, ITGAL, ITGB1, ITGB2, ITIH1, ITIH2, ITIH3, ITK, ITM2A, ITM2B, ITPKB, ITPRIP, ITSN2, IVD, IVNS1ABP, JAK1, JAML, JARID2, JCHAIN, JMJD1C, JUN, JUNB, JUND, KANSL1, KAT6A, KAT6B, KCNAB2, KCNJ8, KCNK6, KCTD12, KCTD20, KDELR2, KDM2A, KDM5A, KDM6B, KDR, KHDRBS1, KHK, KIDINS220, KIF5B, KLF13, KLF15, KLF2, KLF3, KLF4, KLF6, KLF7, KLKB1, KLRB1, KLRD1, KLRF1, KLRG1, KLRK1, KMT2A, KMT2C, KMT2E, KNG1, KPNA4, KPNA6, KPNB1, KRT18, KRT7, KRT8, KTN1, L1TD1, LACTB2, LAIR1, LAMC1, LAPTM5, LARP1, LARP1B, LBH, LBP, LCAT, LCK, LCP1, LCP2, LDB2, LDHA, LDHB, LDHD, LEAP2, LECT2, LEPROTL1, LGALS1, LGALS3, LGALS4, LGALS9, LGMN, LHPP, LIFR, LILRA2, LIMA1, LIMCH1, LIMS1, LIPA, LIPC, LITAF, LMAN1, LMNA, LMO4, LNPEP, LONP2, LPAR6, LPCAT1, LPIN1, LPIN2, LPP, LPXN, LRCH3, LRG1, LRP10, LRRC57, LRRC58, LRRFIP1, LSM14A, LSP1, LST1, LTB, LTK, LUC7L3, LUZP1, LY6E, LYAR, LYN, LYRM1, LYRM7, LYST, LYVE1, LYZ, MACC1, MACF1, MACROH2A1, MAF, MAFB, MAFF, MAFG, MALT1, MAOA, MAOB, MAP1B, MAP3K1, MAP3K2, MAP3K8, MAP4, MAP4K5, MAP7D1, MAPK1, MAPK13, MAPK1IP1L, MAPKAPK2, MAPRE1, MARCHF6, MARCKS, MARCKSL1, MASP1, MASP2, MAT1A, MATR3, MAVS, MAX, MBD2, MBL2, MBNL1, MBNL3, MBP, MBTPS1, MCAM, MCCC2, MCL1, MDFIC, MDM4, ME2, MECP2, MED13, MED13L, MEF2C, METRNL, METTL21A, METTL2B, METTL9, MFSD1, MFSD2A, MGA, MGAT1, MGAT4A, MGLL, MGMT, MGP, MGST1, MGST2, MID1, MIDN, MIGA1, MIMS2, MINDY2, MIS18BP1, MKNK2, MLF2, MLLT6, MLXIP, MLXIPL, MMRN1, MMRN2, MMUT, MOB1A, MOCS2, MOGAT2, MORF4L1, MPC1, MPC2, MPEG1, MPHOSPH8, MPRIP, MPST, MRC1, MRE11, MRO, MRPL34, MRPL41, MS4A6A, MS4A7, MSI2, MSL1, MSMO1, MSN, MSRB1, MSRB2, MST1, MT1A, MT1E, MT1F, MT1G, MT1H, MT1M, MT1X, MT2A, MTARC2, MTCH1, MTCH2, MTDH, MTHFD1, MTHFS, MTMR9, MTPN, MTTP, MTUS1, MUC6, MXD4, MXRA7, MYADM, MYBL1, MYCBP2, MYCT1, MYH9, MYL12A, MYL6, MYLIP, MYO10, MYO1B, MYO1C, MYO1F, MYO9B, N4BP2L2, NAA15, NACA, NADK2, NAGK, NAIP, NAP1L1, NASP, NAT2, NAV2, NBEAL2, NCBP3, NCK2, NCKAP1L, NCOA1, NCOA3, NCOA7, NCOR1, NCOR2, NDRG1, NDRG2, NDUFA3, NDUFAB1, NDUFB1, NDUFB11, NDUFB2, NDUFB6, NDUFC2, NDUFS2, NDUFS5, NDUFV2, NEDD9, NEMF, NET1, NFATC2, NFATC2IP, NFIA, NFIB, NFIC, NFKB1, NFKBIA, NFKBIZ, NIBAN1, NIBAN2, NID1, NIN, NIPBL, NIPSNAP1, NISCH, NIT2, NKG7, NKTR, NLRC3, NLRC5, NLRP1, NME4, NNMT, NOL9, NOLC1, NOP53, NOP56, NOSTRIN, NOTCH4, NPC2, NPDC1, NPEPPS, NPM1, NPR1, NR0B2, NR1I2, NR2F1, NR2F2, NR3C1, NR4A2, NRP1, NRP2, NSD3, NTHL1, NUAK1, NUCB1, NUCKS1, NUDT3, NUFIP2, NUP62, NUPR1, NXF1, NXPE3, OAF, OAZ1, ODF2L, OFD1, OGA, OGFRL1, OGT, OIT3, ORAI1, ORAI2, ORM1, ORM2, ORMDL3, OSBPL8, OTC, OXA1L, P2RX5, P2RX7, P4HB, PABPC1, PABPC3, PABPC4, PAFAH1B1, PAFAH1B2, PAG1, PAH, PAICS, PAK2, PALM2AKAP2, PAN3, PANK1, PAPOLA, PARP14, PARP4, PARP8, PARVG, PBLD, PBRM1, PBXIP1, PC, PCBD1, PCCB, PCDH11Y, PCF11, PCK1, PCK2, PCM1, PCMTD1, PCNX1, PCNX4, PCTP, PCYOX1, PDCD4, PDE2A, PDE4B, PDE4DIP, PDE7A, PDK4, PDLIM1, PDLIM5, PDPR, PEA15, PEAK1, PEBP1, PECAM1, PECR, PELI1, PEMT, PEPD, PER1, PERP, PEX19, PFDN5, PFKFB3, PFN1, PGLYRP2, PGM1, PGM2L1, PGRMC1, PHACTR2, PHACTR4, PHC2, PHF10, PHF20, PHGDH, PHIP, PHLDA1, PHYH, PI4KA, PIAS1, PICALM, PID1, PIK3C2A, PIK3IP1, PIK3R1, PIM3, PIP4K2A, PIPOX, PITPNC1, PKHD1, PKM, PLA2G12B, PLA2G2A, PLAAT4, PLAC8, PLAUR, PLCB1, PLCB2, PLEC, PLEK, PLEKHA2, PLEKHB2, PLEKHG1, PLEKHO1, PLG, PLGLB1, PLIN2, PLIN5, PLP2, PLPP3, PLSCR1, PLTP, PLXDC2, PLXND1, PMEPA1, PNISR, PNKD, PNN, PNPLA3, PNRC1, PNRC2, POLDIP2, POLR2J3, PON1, PON2, PON3, POR, POU2F1, POU2F2, PPARGC1A, PPFIBP1, PPIF, PPP1CB, PPP1R10, PPP1R12A, PPP1R12C, PPP1R15A, PPP1R15B, PPP1R18, PPP1R1A, PPP2CA, PPP2R1B, PPP2R5C, PPP2R5E, PPP3CA, PPT1, PRAG1, PRAP1, PRCP, PRDM1, PRDM2, PRDX3, PRDX5, PRDX6, PREX1, PRF1, PRG4, PRKACB, PRKAR1A, PRKAR2A, PRKCB, PRKCH, PRKDC, PRKX, PRMT2, PRNP, PROC, PROS1, PROX1, PROZ, PRP4K, PRPF38B, PRPF40A, PRPF8, PRRC2B, PRRC2C, PRSS23, PRXL2A, PSAP, PSAT1, PSIP1, PSMB10, PSMB7, PSMB8, PSMB9, PSME1, PTBP1, PTBP3, PTGER2, PTGER4, PTGR1, PTK2B, PTMA, PTMS, PTP4A1, PTP4A2, PTPN1, PTPN12, PTPN14, PTPN2, PTPN22, PTPN4, PTPRA, PTPRB, PTPRC, PTPRCAP, PTPRE, PTTG1IP, PUM1, PURA, PURB, PVRIG, PXDC1, PXDN, PXMP2, PXN, PYHIN1, QDPR, QKI, QPRT, QSOX1, QTMAN, RAB13, RAB17, RAB27A, RAB31, RAB3IP, RAB8B, RABGAP1L, RAC1, RAC2, RACK1, RAD21, RAD23B, RALBP1, RALGDS, RAN, RANBP2, RAP1A, RAP1B, RAP2B, RAPGEF1, RAPGEF5, RARRES2, RASA2, RASAL2, RASAL3, RASGRP1, RASGRP2, RASIP1, RASSF1, RASSF5, RBBP6, RBL1, RBM17, RBM25, RBM26, RBM28, RBM3, RBM38, RBM39, RBM5, RBM6, RBMS1, RBMS3, RBMX, RBP4, RBP5, RBPJ, RC3H2, RCL1, RCSD1, RDH16, REEP6, REL, RELN, RERE, RESF1, REST, RETREG1, REV3L, RFLNB, RGCC, RGL1, RGN, RGS1, RGS10, RGS2, RHOA, RHOB, RHOBTB3, RHOG, RHOH, RHOQ, RICTOR, RIDA, RIF1, RILPL2, RIPOR2, RNASE1, RNASE4, RNASE6, RNASET2, RND3, RNF115, RNF128, RNF14, RNF145, RNF149, RNF157, RNF213, RNF216, RNF4, RNF41, RNF44, RNF5, RO60, ROBO4, ROCK1, ROCK2, RPGR, RPL10, RPL10A, RPL11, RPL12, RPL13, RPL13A, RPL14, RPL15, RPL17, RPL17-C18orf32, RPL18, RPL18A, RPL19, RPL21, RPL22, RPL23, RPL23A, RPL24, RPL26, RPL27, RPL27A, RPL28, RPL29, RPL3, RPL30, RPL31, RPL32, RPL34, RPL35, RPL35A, RPL36, RPL36A, RPL36AL, RPL37, RPL37A, RPL38, RPL39, RPL4, RPL41, RPL5, RPL6, RPL7, RPL7A, RPL8, RPL9, RPLP0, RPLP1, RPLP2, RPN2, RPS10, RPS11, RPS12, RPS13, RPS14, RPS15, RPS15A, RPS16, RPS17, RPS18, RPS19, RPS2, RPS20, RPS23, RPS24, RPS25, RPS26, RPS27, RPS27A, RPS28, RPS29, RPS3, RPS3A, RPS4X, RPS4Y1, RPS5, RPS6, RPS6KA3, RPS6KA5, RPS7, RPS8, RPS9, RPSA, RSBN1L, RSF1, RSL1D1, RSRC2, RSRP1, RTN4, RUBCN, RUNDC1, RUNX3, S100A10, S100A11, S100A4, S100A6, S1PR1, SAA1, SAA2, SAA4, SAMD9, SAMD9L, SAMHD1, SAMSN1, SARAF, SARDH, SASH1, SASH3, SAT2, SATB1, SBNO1, SC5D, SCAF11, SCARB1, SCCPDH, SCD, SCML4, SCP2, SDC1, SDC2, SDC4, SDCBP, SDHA, SDHB, SDHC, SDHD, SDS, SEC11C, SEC14L1, SEC14L2, SEC61B, SEL1L3, SELENBP1, SELENOO, SELENOP, SELENOT, SELL, SELPLG, SEMA4D, SEMA6A, SENP6, SEPTIN6, SEPTIN7, SEPTIN9, SERF2, SERINC1, SERINC3, SERPINA1, SERPINA10, SERPINA11, SERPINA3, SERPINA4, SERPINA6, SERPINA7, SERPINB1, SERPINB6, SERPINB9, SERPINC1, SERPIND1, SERPINE1, SERPINF1, SERPINF2, SERPING1, SERPINH1, SET, SETD5, SETX, SF1, SF3B1, SFMBT2, SFPQ, SFRP5, SFSWAP, SFT2D2, SGK1, SGSM1, SH2B3, SH2D1A, SH2D2A, SH2D3C, SH3BGRL, SH3BGRL2, SH3BGRL3, SH3KBP1, SH3YL1, SHANK3, SHMT1, SIGMAR1, SIN3B, SIPA1, SKAP2, SLA, SLAMF6, SLAMF7, SLC10A1, SLC12A2, SLC13A5, SLC14A2, SLC16A7, SLC17A9, SLC1A2, SLC20A1, SLC22A1, SLC22A7, SLC25A1, SLC25A13, SLC25A18, SLC25A3, SLC25A36, SLC25A37, SLC25A4, SLC25A47, SLC27A2, SLC27A5, SLC2A2, SLC2A3, SLC2A4RG, SLC35E2B, SLC35E3, SLC38A1, SLC38A3, SLC38A4, SLC39A14, SLC3A2, SLC40A1, SLC43A1, SLC43A2, SLC44A2, SLC4A7, SLC51A, SLC60A2, SLC7A2, SLCO1B1, SLCO1B3, SLCO3A1, SLFN13, SLFN5, SLK, SLPI, SLTM, SMAD2, SMAD6, SMAP2, SMARCA4, SMARCA5, SMC3, SMC4, SMC5, SMCHD1, SMG1, SMIM14, SMIM24, SMLR1, SMOC1, SNRK, SNRNP200, SNRPB, SNRPN, SNTB1, SNTB2, SNX5, SOCS3, SOD1, SOD2, SON, SORBS2, SORD, SOS1, SOX4, SOX9, SP1, SP100, SP140L, SPAG9, SPARC, SPARCL1, SPATS2, SPINT2, SPN, SPOCK2, SPOP, SPP1, SPP2, SPRY1, SPRY4, SPRYD4, SPTAN1, SPTBN1, SPTLC2, SRD5A1, SREK1, SREK1IP1, SRGAP1, SRGAP2B, SRGAP2C, SRGN, SRP9, SRPX, SRRM1, SRSF10, SRSF11, SRSF2, SRSF3, SRSF5, SRSF7, SSH1, SSR1, SSR2, ST13, ST3GAL6, ST6GAL1, STAB1, STAB2, STAG2, STARD10, STAT1, STAT4, STAT6, STAU1, STC1, STIM2, STK10, STK17A, STK17B, STK38, STK4, STT3B, STX16, STX7, SUCLG2, SUGP2, SULT1A1, SULT2A1, SUMO2, SUSD6, SUZ12, SWAP70, SYAP1, SYBU, SYK, SYNCRIP, SYNE1, SYNE2, SYNRG, SYT7, SYTL3, TACC1, TACSTD2, TAF1D, TAF7, TAGAP, TAGLN2, TAOK1, TAP1, TAPBP, TAT, TBC1D10C, TBC1D5, TBCA, TC2N, TCEA3, TCERG1, TCF25, TCF4, TCF7, TCIRG1, TDO2, TENT4B, TENT5A, TERF1, TERF2IP, TES, TET2, TF, TFPI2, TFR2, TGFB1, TGFBR2, TGFBR3, TGOLN2, THBD, THEMIS2, THOC2, THRAP3, THRSP, THUMPD1, TIA1, TIE1, TIMP1, TIMP2, TIMP3, TINAGL1, TLCD2, TLCD4, TLN1, TLR2, TM4SF1, TM4SF4, TM4SF5, TM7SF2, TMBIM6, TMC6, TMC8, TMCC3, TMED2, TMEM109, TMEM123, TMEM127, TMEM131, TMEM14B, TMEM176A, TMEM176B, TMEM181, TMEM205, TMEM220, TMEM230, TMEM245, TMEM256, TMEM37, TMEM45A, TMEM50A, TMF1, TMOD3, TMSB10, TMSB4X, TMT1A, TMT1B, TMX4, TNFAIP3, TNFAIP8, TNFRSF10B, TNFRSF1B, TNFSF14, TNPO1, TNRC6B, TNRC6C, TOB2, TOMM20, TOMM7, TOP1, TOP2B, TOR1AIP2, TOX2, TP53I11, TPD52L1, TPM3, TPM4, TPMT, TPP1, TPR, TPT1, TRA2A, TRA2B, TRAT1, TRIB1, TRIM22, TRIM28, TRIM33, TRIM38, TRIM56, TRIOBP, TRIP11, TRIP12, TSC22D3, TSC22D4, TSHZ2, TSKU, TSPAN14, TSPAN18, TSPAN3, TSPAN7, TSPO, TSPYL2, TST, TTC14, TTC17, TTC3, TTC36, TTC38, TTC39C, TTN, TTPA, TTR, TUBA1A, TUBA4A, TUBB6, TUG1, TXK, TXN, TXN2, TXNIP, TYROBP, UACA, UAP1, UBA52, UBALD2, UBAP2L, UBB, UBC, UBE2D2, UBE2I, UBL5, UBN2, UBR5, UCP2, UGCG, UGDH, UGGT1, UGP2, UGT2B10, UGT2B15, UGT2B4, UGT2B7, UNC13D, UPB1, UPP1, UPP2, UQCR10, UQCR11, UQCRFS1, UQCRQ, UROC1, USP13, USP3, USP36, USP4, USP7, USP8, UTP23, UTRN, VAMP2, VASH1, VCAN, VCL, VCP, VIM, VKORC1, VNN1, VOPP1, VPS13C, VPS35, VSIG1, VSIG4, VSIR, VSTM4, VTN, VWF, WAC, WARS1, WAS, WASF2, WDR1, WDR26, WDR82, WIPF1, WIPF2, WNK1, WSB1, WWC3, WWTR1, XCL1, XDH, XIAP, XKR4, XPO6, XRN2, YBX1, YBX3, YES1, YIPF4, YME1L1, YPEL3, YPEL5, YTHDC1, YTHDF2, YWHAB, YWHAQ, YWHAZ, YY1, ZBTB16, ZBTB38, ZBTB4, ZBTB7A, ZC3H11A, ZC3H13, ZC3HAV1, ZEB1, ZEB2, ZFAND5, ZFP36, ZFP36L2, ZFR, ZMAT3, ZMIZ1, ZMYM2, ZMYND8, ZNF106, ZNF160, ZNF207, ZNF264, ZNF292, ZNF331, ZNF347, ZNF426, ZNF430, ZNF431, ZNF451, ZNF462, ZNF556, ZNF562, ZNF585B, ZNF609, ZNF655, ZNF791, ZNF90, ZNF91, ZNFX1, ZNHIT1, ZSWIM6, ZYX
Column: EMS83302-supplement-Suppl_Data_Table_1.xls-Cluster_14-GeneSymbol
Caption: (MaVECs), hepatic stellate cells and myofibroblasts, Kupffer cells, and immune cells (Fig. 1b-d and **Supplementary Data Table 1**)

Genes (849): A1BG, A1CF, A2M, ACAA2, ACADSB, ACER3, ACIN1, ACSL1, ACSM2A, ACTG1, ACTN1, ACTN4, ACVRL1, ADAMTS7, ADAMTS9, ADGRF5, ADGRG1, ADGRL2, ADGRL4, ADH1A, ADH1B, ADH4, ADI1, ADM, AFM, AGT, AGXT, AHNAK, AHSG, AKAP12, AKNA, AKR1C1, AKR1C2, ALB, ALDH1A1, ALDH2, ALDH6A1, ALDOB, ALOX5AP, AMBP, ANG, ANGPTL3, ANGPTL4, ANKRD12, ANXA2, ANXA4, AOX1, APCS, APLNR, APOA1, APOA2, APOB, APOC1, APOC3, APOE, APOH, APOL1, APOLD1, APP, ARAP3, ARG1, ARHGAP29, ARHGAP31, ARID4B, ARL4C, ASAP1, ASGR1, ASGR2, ASS1, ATF5, ATM, ATN1, ATP1B1, ATP2B4, ATRX, ATXN3, AZGP1, B2M, BAAT, BACE2, BAIAP2, BAZ2B, BCAP31, BCAR1, BCHE, BEX3, BHMT, BIRC3, BMPR2, BNIP3L, BSG, BST2, BTG1, BTNL9, C11orf96, C1QA, C1QB, C1QTNF1, C1R, C1S, C3, C4BPA, C6, C7, C8A, C9, CALU, CAPNS1, CAPZA2, CAT, CAV1, CAVIN1, CAVIN2, CAVIN3, CCDC50, CCL14, CCL3L3, CCL4, CCL4L2, CCL5, CCN2, CD14, CD151, CD163, CD2, CD24, CD300LG, CD34, CD36, CD37, CD3E, CD4, CD44, CD48, CD52, CD53, CD59, CD69, CD7, CD81, CD8A, CD9, CD93, CDC37, CDC42BPB, CDC42EP1, CDC42EP3, CDC42EP4, CDH13, CDH5, CDKN1A, CEBPB, CEBPD, CELF2, CES1, CFB, CFH, CFHR1, CFHR3, CFL1, CHD7, CHST12, CLDN1, CLEC14A, CLEC2D, CLEC3B, CLEC4G, CLEC4M, CLU, CMIP, CNBP, CNOT6L, CNTNAP3B, COL4A1, COL4A2, COL6A1, COL6A2, CORO1A, COX7C, CP, CPB2, CPNE2, CPS1, CRHBP, CRIM1, CRIP2, CRTAP, CSRP1, CST3, CST7, CTNND1, CTSD, CTSL, CTSS, CXCL1, CXCR4, CXCR6, CYB5A, CYP2A13, CYP2B6, CYP2C8, CYP2C9, CYP2E1, CYP3A4, CYP3A5, CYP4A11, CYP4F3, CYTH2, CYTIP, CYYR1, DAAM1, DAB2, DCXR, DDX46, DEFB1, DIPK2B, DLC1, DMWD, DNAJB1, DNASE1L3, DOC2B, DPY19L1, DPYSL2, DUSP1, DUSP2, DUSP6, DYNC1I2, DYNC2I1, DYNLRB1, DYSF, ECE1, ECHDC2, ECHS1, EDN1, EEF1A1, EEF1B2, EFNB1, EFNB2, EGFL7, EIF4G3, ELK3, EMCN, EML3, EMP1, ENG, EOMES, EPAS1, EPHB4, EPHX1, ERRFI1, ESAM, ETS1, EVI2B, EXOC3L2, F12, F2, F2R, F5, F8, FABP1, FABP4, FAM107A, FAM222B, FAM43A, FAU, FBP1, FCGR2B, FCGRT, FCN2, FCN3, FEZ2, FGA, FGB, FGF23, FGFR1, FGG, FGL1, FGL2, FHL1, FILIP1, FKBP1A, FKBP5, FLNB, FLOT1, FLT1, FLT4, FMO3, FMO5, FN1, FOS, FOSB, FRMD8, FSCN1, FTCD, FTL, FXYD6, FYB1, FZD4, GADD45B, GALNT1, GALNT15, GARRE1, GAS2L1, GATM, GBP4, GC, GIMAP4, GIMAP8, GLUL, GNA11, GNAI2, GNAS, GNG11, GNS, GOLGA2, GOLGA4, GOLGB1, GPATCH2, GPIHBP1, GPR82, GPT2, GPX3, GRB10, GRHPR, GRN, GSN, GSTA1, GSTA2, GYPC, GZMA, GZMK, HAMP, HAO2, HBB, HCLS1, HCST, HDAC7, HERC1, HERPUD1, HES1, HIC1, HID1, HINT1, HIPK2, HLA-DPA1, HLA-DPB1, HLA-DRA, HLA-E, HMGCS2, HMGN5, HNRNPA1, HP, HPCAL1, HPN, HPR, HPX, HRG, HSD17B13, HSD17B6, HSP90AA1, HSP90AB1, HSPA1A, HSPB1, HSPD1, HSPE1, HYAL2, ID1, ID2, ID3, IDH2, IFI27, IFI44L, IFI6, IFITM10, IFITM2, IFITM3, IGF2, IGFBP1, IGFBP3, IGFBP4, IGFBP5, IGFBP7, IKZF1, IKZF3, IL1RAP, IL2RB, IL2RG, IL33, IL7R, INMT, INPP1, INSIG1, INSR, IQGAP2, IRS2, ITGA5, ITGA8, ITGAL, ITGB1, ITGB2, ITIH2, ITM2B, ITPRIP, JCHAIN, JMJD1C, JUNB, JUND, JUP, KCTD15, KDR, KLF4, KLF7, KLRB1, KLRD1, KLRK1, KNG1, KRT18, KRT7, LAMA4, LAMB1, LAPTM5, LARP1, LCP1, LDB2, LEAP2, LEPROT, LGALS9, LIFR, LILRA2, LIMCH1, LITAF, LMNA, LPL, LRP5, LRRC32, LTB, LYVE1, MAP1B, MAP3K3, MAP3K6, MAP4K4, MARCKS, MARCKSL1, MAT1A, MCAM, MCF2L, MDK, MGLL, MGP, MGST1, MIDN, MLXIPL, MMRN1, MMRN2, MPDZ, MRC1, MS4A7, MT1E, MT1G, MT1X, MT2A, MTCL2, MUC6, MXRA7, MYADM, MYCT1, MYH10, MYL6, MYO10, MYO1C, MYO6, NACA, NAV1, NCOR2, NDRG1, NEDD9, NFE2L1, NFIA, NFIB, NFIC, NFKBIZ, NID1, NISCH, NKG7, NNMT, NOSTRIN, NOTCH4, NOVA1, NOVA2, NPR1, NR2F1, NR2F2, NRP1, NRP2, NSRP1, NUAK1, OAS3, OAZ1, ODF2L, OIT3, ORAI2, ORM1, ORM2, PABPC1, PABPC3, PAH, PALM, PALM2AKAP2, PALMD, PARP14, PARP8, PCBD1, PCDH12, PCGF2, PCK1, PDE2A, PDGFB, PDIA3, PDLIM1, PEA15, PEAK1, PEBP1, PECAM1, PFN1, PGM2L1, PGRMC1, PHACTR2, PIEZO2, PIK3C2A, PIK3IP1, PIK3R1, PIK3R3, PIP4K2A, PIP5K1C, PLAAT4, PLAT, PLEKHG1, PLG, PLPP1, PLPP3, PLVAP, PLXDC2, PLXNA2, PLXND1, PML, PNRC1, PON1, POU4F1, PPFIBP1, PPIA, PPP1R15A, PRAG1, PRCP, PRDM1, PREX2, PRF1, PRG4, PRKAR1A, PROX1, PRRC2C, PRSS23, PRXL2A, PTGER4, PTK2B, PTP4A1, PTPN12, PTPN14, PTPRB, PTPRC, PTPRCAP, PTTG1IP, PXDN, RAB11A, RAB11B, RAB13, RAC1, RAC2, RACK1, RAI1, RALGDS, RAMP2, RAMP3, RASAL2, RASIP1, RASSF5, RBBP6, RBM25, RBMS2, RBP1, RBP4, RBP7, RDX, RELN, RFLNB, RGCC, RGS1, RGS2, RHOJ, RIDA, RIPOR1, RNASE1, RNASET2, RNF115, ROBO4, ROCK2, RPGR, RPL10A, RPL11, RPL13, RPL13A, RPL14, RPL17, RPL18, RPL18A, RPL19, RPL21, RPL23A, RPL24, RPL26, RPL27, RPL27A, RPL28, RPL3, RPL30, RPL31, RPL32, RPL34, RPL35, RPL35A, RPL36AL, RPL37, RPL37A, RPL38, RPL39, RPL4, RPL41, RPL5, RPL6, RPL7, RPL7A, RPL8, RPL9, RPLP0, RPLP1, RPLP2, RPS10, RPS11, RPS12, RPS14, RPS15, RPS15A, RPS16, RPS17, RPS18, RPS19, RPS2, RPS20, RPS23, RPS24, RPS25, RPS26, RPS27, RPS27A, RPS28, RPS29, RPS3, RPS3A, RPS4X, RPS5, RPS6KA2, RPS7, RPS8, RPSA, RRBP1, RUNX3, S100A11, S100A16, S100A6, SAA1, SAA2, SASH1, SAT1, SCP2, SDC4, SDS, SEC14L1, SELENON, SEMA6A, SERF2, SERPINA1, SERPINA3, SERPINA5, SERPINB6, SERPINC1, SERPIND1, SERPINE1, SERPINF1, SERPINF2, SERPING1, SERPINH1, SETD5, SGSM1, SH2D3C, SHANK3, SHE, SHROOM4, SKAP2, SKI, SLA, SLAMF6, SLC10A1, SLC22A1, SLC29A1, SLC2A2, SLC38A1, SLC38A2, SLC38A4, SLC44A2, SLCO2A1, SLK, SMAD6, SMAD7, SMAP2, SMIM3, SMTN, SNRK, SNTB2, SOCS3, SOD1, SOD2, SORD, SORL1, SOX18, SPAG9, SPARC, SPARCL1, SPOCK2, SPRY1, SPRY4, SPTAN1, SPTBN1, SREK1, SRGN, ST6GALNAC3, STAB1, STAB2, STAT3, STC1, STK17B, STOM, STRN4, SULT2A1, SYNPO, TACC1, TAGLN2, TAL1, TAOK2, TAT, TCF25, TCF4, TCF7L1, TDO2, TF, TFPI, TGFBR2, TGFBR3, TGM2, THBD, TIE1, TIMP1, TIMP2, TIMP3, TINAGL1, TIPE1, TLCD4, TLN1, TM4SF1, TM4SF4, TMBIM6, TMEM176A, TMEM176B, TMEM204, TMEM255B, TMEM44, TMEM51, TMEM88, TMOD3, TMSB10, TMSB4X, TMT1A, TNFAIP1, TNS1, TNS2, TOM1L2, TOMM7, TOP1, TP53I11, TPM4, TPP1, TPT1, TRIM56, TRIOBP, TRIP10, TSC22D1, TSC22D3, TSPAN14, TSPAN18, TSPAN7, TTR, TUBA1A, TUBB, TUBB6, TXNIP, TYROBP, UACA, UBA1, UBA52, UBA7, UGP2, UGT2B10, UGT2B15, UGT2B4, UGT2B7, USP13, UTRN, VAMP2, VAMP5, VASH1, VAT1, VIM, VTN, VWA1, VWF, WARS1, WASF2, WIPF1, WSB1, WWTR1, YBX3, YWHAE, ZEB1, ZEB2, ZFAND5, ZFP36L1, ZFP36L2, ZMIZ1, ZNF3, ZNF462, ZNF90
Column: EMS83302-supplement-Suppl_Data_Table_1.xls-Cluster_15-GeneSymbol
Caption: (MaVECs), hepatic stellate cells and myofibroblasts, Kupffer cells, and immune cells (Fig. 1b-d and **Supplementary Data Table 1**)

Genes (177): ABCB10, ADH1A, ADH1B, ADH4, ADM, AHSG, AHSP, AKAP12, ALAD, ALAS2, ALB, ALDOB, AMBP, AMMECR1, ANGPTL3, ANK1, ANKRD9, ANP32B, APOA1, APOA2, APOB, APOC1, APOC3, APOE, APOH, ATP1B2, AZGP1, BAAT, BLVRB, BSG, C1R, C1S, C3, C9, CA2, CCL4, CD14, CD36, CDC27, CENPE, CENPF, CES1, CFHR1, CLU, CPS1, CST3, CTSE, CTSL, CXCL1, CYP2E1, CYP3A4, DCAF11, DHFR, DMTN, DUSP1, EGR1, EIF2AK1, FABP1, FBXO7, FCN3, FECH, FGA, FGB, FGG, FGL1, FOS, FOSB, FTL, GC, GCLM, GLRX5, GNAI2, GSTA2, GYPC, H1-0, H1-2, H3-3A, H4C3, HAMP, HBA1, HBA2, HBB, HBD, HBM, HDGF, HEMGN, HLA-DPA1, HLA-DPB1, HLA-DRA, HMBS, HMGB2, HMGCS2, HP, HPX, HRG, ID2, IFITM2, IFITM3, IGF2, IGFBP1, IL6ST, JUN, JUND, KLF6, KNG1, MCL1, MGST1, MIMS2, MKI67, MT1E, MT1G, MT2A, NAMPT, NFKBIA, NME4, NUSAP1, OAT, ORM1, PCK1, PDK4, PDLIM1, PEBP1, PFN1, PIGQ, PLG, PRC1, PRDX2, PTGDS, PTP4A1, RAD23A, RBM38, RBP4, RGS1, RHOB, RIDA, RPLP0, RRM2, SAT1, SDS, SEC14L4, SELENBP1, SERPINA1, SERPINA3, SERPINC1, SERPING1, SLC25A37, SLC25A39, SLC2A1, SLC38A2, SLC4A1, SMC4, SNCA, SNX22, SOCS3, SOD1, SRGN, SULT2A1, TAT, TF, TFDP1, TFRC, TIMP1, TMEM14B, TMEM176B, TNFAIP3, TOP2A, TTR, TUBB, UBAC1, UCP2, UROD, VTN, YBX1, YBX3, ZFAND5, ZFP36L1, ZFP36L2
Column: EMS83302-supplement-Suppl_Data_Table_1.xls-Cluster_16-GeneSymbol
Caption: (MaVECs), hepatic stellate cells and myofibroblasts, Kupffer cells, and immune cells (Fig. 1b-d and **Supplementary Data Table 1**)

Paper: PMC6687507 (part 7 of 10)
